Paper: PMC10599805 (part 4 of 18)
Gene lists read by software from the paper's tables and supplementary files (Rummagene). Names were converted to human gene symbols, whatever the organism studied; row order is not kept.

Column: res-133-791-s001.xlsx-All_Cell_Types_DEG-Immune
Genes (2208): FAM168B, TRIM73, CNST, TEX10, CEP290, EP300, PHKG1, ATP5F1B, ACIN1, SNAPC3, DLST, CD300A, ELOVL6, CALCOCO2, ITGB1, TYW5, TRAF1, APOL3, PCBD2, MRE11, AMBRA1, RPS28, ACTG1, NT5DC1, POLR2E, U2SURP, VPS37B, CD6, FBXL2, RHOBTB3, NKTR, ACTR3C, SKAP2, RNF167, MT-CO3, ATL3, ZHX3, AK9, ZNF451, IL12RB2, SLC11A2, TNIP2, THOC1, KIFAP3, TRIM44, COA1, PIEZO1, DRC2, PDXDC1, FASTKD2, GPR174, INSYN2B, SLC35E2B, UBAP2, NSRP1, PDS5B, MAP4K2, B2M, CKM, SEC23B, GOLGB1, PTBP3, SRSF4, UGGT1, RAB22A, MTHFS, RPL32, VPS53, RPL3, CUX1, SAP30BP, RFWD3, F2R, FYN, NSMAF, ELAVL1, COG6, GPALPP1, RINT1, MED13L, MTMR1, E2F3, LRRC69, AKAP11, CAPRIN2, P2RY8, HIPK1, RAB11FIP4, ATG10, PCGF5, EP400, MXD4, ZC3H8, SMAD2, CEACAM21, ETS1, CDC42, EYA3, SIRT7, VPS50, SELENOI, SYTL1, XIRP2, SARAF, RPL34, CCNI, ZNF410, MGA, PPP6R1, S100A6, SP3, SCAF8, EMC3, CSK, PDK3, CHMP1B, SLF2, CLIP4, PPA2, FCRL6, IL32, RHBDD1, CD8B, SHPRH, NFKB1, VPS9D1, ZNF875, TBCD, RICTOR, RAPGEF6, MORC3, TRAPPC10, FGGY, GOLM2, IGFBP7, UBXN4, MYL3, C19orf12, CORO7, ZNF559, SLC14A1, ATG3, TPM3, LPIN2, SECISBP2L, SLC35E3, HDAC8, TEFM, USP53, SYNJ1, UBE2E1, MAP3K5, NAA16, SYNE2, TTC7A, CD2AP, CTNNA3, ALG9, TRIM23, DPYD, PTOV1, SDAD1, MRI1, TBC1D9B, SETD2, UXS1, LAMTOR4, ZNF782, MOGS, MVB12B, WDR37, SGPL1, LY75, VPS33A, ACSF2, DDX52, RNASEH2B, MT-ND3, SLC38A12, SYNPO2, UBA3, HSD17B4, ATP6V0E1, RIN3, SOS2, SPIDR, NEK9, LARS2, IRAK4, KATNAL1, MTERF1, NLRP1, PTPN22, COX5B, SIGIRR, DPF2, IPO8, SLC25A20, TG, LYAR, NSL1, TIGAR, HELZ, IL27RA, FLOT1, MLLT6, RPS11, TMEM165, TAPT1, EIF5, ZC3H15, SAR1A, COPB2, CCL4, FASLG, MTCH2, P4HB, DCAF17, TDP1, CYBA, USPL1, NDUFB8, GLIPR2, ICE2, AOAH, ZKSCAN1, MT-ND2, DHRS4L2, PRR14L, EMC1, RARS1, DPP9, SRSF9, SH3BP1, ANXA4, TUBGCP2, PRRC2C, DYNC1H1, GRB2, ZNF41, PAFAH2, MAK, WDR73, HIBADH, PTK2B, LAX1, PARP8, PPP2CA, SZRD1, TCF20, WAC, TMOD2, ZNF831, RPS8, RPL21, ACYP1, C2CD3, MALT1, SPON2, RAPGEF2, JAZF1, NDUFV1, CLEC2B, WASHC2A, SOS1, C2orf42, ST6GAL1, SAE1, LARP4B, HNRNPDL, PRKCH, EIF4B, CWC27, FARP2, NAA38, ARK2C, EIF2B3, QKI, KLF6, MMP24, L3MBTL4, CCDC146, DENND1B, KBTBD2, AKAP8L, RPL37, AKT3, AHNAK, DENR, BAZ1A, THEM4, GATAD2B, ALG5, SLC25A3, TMEM245, ZNF518A, CFAP97, SOX6, ZYG11B, CDKN1B, THUMPD1, RYR1, DMTF1, JARID2, MYO6, ENO1, CDKAL1, ATOX1, HCFC2, NT5C2, LDB3, CSE1L, CHLSN, NFATC3, ASPH, UPF3B, DGCR8, CD244, GAS7, NAA15, ACBD6, MTM1, SIRAL2, SLC10A7, ARFIP1, MT-CO2, TXNDC11, VPS13D, IL12RB1, SRA1, FBXO28, KLRG1, XRCC6, BIN2, PFDN5, RPS6KA1, REL, SLC20A1, CCDC88C, MBD2, INPP5B, SYPL2, CD84, TMEM260, SLC25A4, TDG, SETD1B, TMBIM4, MYO5A, CASP4, NUCKS1, DHRSX, IREB2, PI4K2B, HGSNAT, C1orf21, PIK3IP1, TRAF3, CST7, ARL6IP5, RPL13A, MED21, UGP2, CD320, EHD1, SLCO3A1, DENND6A, HLA-DPB1, PPP2R2D, CACNA2D1, ATAD1, UBE2N, DDX5, CBX7, HELB, ACO1, PTPN1, PLEKHF1, SMC3, KDM7A, RBM33, NCR1, CAPRIN1, KPNA5, ZNF253, CRYAB, HNRNPK, DNAJC11, CENPK, ANKRD36C, ASMTL, MBTD1, RASA3, ANKRD13A, SYNC, TRMT13, ABLIM2, PDE6D, RCSD1, TMEM243, TBC1D19, CEMIP, SUCO, YPEL1, GDPD5, ST8SIA4, TBCB, FBXW4, RAD18, SUN1, GPR107, WBP11, DENND1A, ADHFE1, BRD1, FAU, FGD3, XPNPEP1, SIDT1, STAMBP, PHIP, ZNF224, CCND3, BBX, BMAL1, TSPAN14, TCF7, SND1, ARSG, HOOK3, FBXO11, ID2, TANK, MYH7, PCM1, SEPTIN7, SSBP2, RNF122, USP12, PPP1R12B, SLC25A17, DMD, DDX1, LYN, MLIP, FOXP1, MYOZ1, CFAP298, PRKD2, SNX30, SUGP2, TACC1, ZNF678, ANKRD28, MBNL3, HNRNPUL2, CLPX, CNIH3, XIAP, CEPT1, PIP5K1A, SKI, NHSL2, HAT1, CYTH3, TBCEL, CAPN12, GNA12, NBEAL1, SAT1, PANK2, ZC3H7A, UBE2J2, SPICE1, WASHC5, IL1RAP, CHKB, RAB11FIP3, TRMT10B, UIMC1, LASP1, PACS1, DCAKD, CIRSR, CCNL1, ZFX, PPIP5K2, PGGT1B, CTNNBIP1, VPS41, PIGK, PRAG1, ARHGAP12, SHOC1, GMPS, GLE1, PTPN4, DTNBP1, DERL1, ATP2A3, COPE, CRIP1, TPD52, ITCH, PDCD4, MTCP1, REEP3, NSD1, SLAMF6, DGKE, SAMSN1, TBL1XR1, TXNDC15, PRDM4, ADGRG1, FBXW8, SLC16A6, SOD2, SPTBN1, NEK7, ZBTB11, GGT7, ZFYVE16, MGAT1, NBEAL2, OTULIN, MTG1, MRPL19, CNIH4, SNX13, HYCC2, RPS27, USP15, METTL15, RPS16, CSNK1G1, RPL27, RBM26, COMMD10, NUDT5, CDK5RAP3, MIER1, TMCO1, RPTOR, TNNC2, SEC13, ZNF146, AQR, SPPL3, AP5M1, APPBP2, CEMIP2, MDM4, PRRC2B, THEMIS, LNPEP, MCF2L2, SNU13, TRIM66, ACACB, NR6A1, SH2D3C, WDR43, HNRNPR, ZNF611, TRERF1, CHCHD3, TMEM91, RNF214, NHERF1, NPHP3, MRPL3, SLC38A2, CA3, BLTP1, CAMKMT, ELOVL5, TAF12, SUCLA2, RESF1, GNE, CCZ1B, MYO1F, FAF2, WASHC3, PEX3, HMOX2, UCP2, IDNK, PHF11, KMT5B, RPS19, HIF1A, PSMG4, TOX, TNRC6B, LMTK2, FNDC3B, TRMT2B, SMG7, SLFN11, UPF1, EIF2A, IFFO2, FER, YTHDC1, VPS52, CSNK1A1, TENM1, HMGB1, TTC3, SP2, SAP25, UBE2V2, CERT1, RPS26, ING5, STAT1, CPT1A, MAP3K1, ATG4B, SCIMP, RER1, CDK5RAP2, SLC30A5, TRAK2, PRKCI, MRPS21, AP2A1, P2RX4, SHARPIN, UQCC1, HSH2D, ATP8B2, ARRB1, MED26, ADD1, ZNF83, OPHN1, PRPF3, DHX8, NEDD9, ILF2, DCAF5, FAM227B, CCDC92, PPP4R2, MCOLN2, USP4, KIAA0586, CHSY3, ZFYVE9, ZNF562, KDM5D, CCNT2, SLC25A24, PTPN11, TTC39C, BBIP1, CFAP36, RNF121, RPS18, RABGAP1L, ABHD2, FOXO1, CUL5, BCL2L1, PDE7A, RFC1, SLC23A2, OGDH, RPA3, KIN, GAPDH, KLHDC2, PAXBP1, TNFSF8, NPRL3, MT-ND5, PSMB2, LRRC37A3, CARS2, ACTA1, CEP128, ATP2B1, COPS7B, GIMAP1, RAB27B, TERF1, OSBPL8, GOLGA8A, BRAT1, KLF7, LINS1, ACADM, TMEM161B, FBXO32, MAN2A1, UTRN, METTL14, SLC38A10, ABCC5, ATF2, CDYL, RAB18, PSMB7, CCM2, SLC17A5, S100A10, C2orf68, USP10, MAP3K20, ZNF266, AP4S1, GALNT11, PNKP, FBXL20, ASCC1, DAZAP2, TRIP4, RPA2, APOLD1, DTHD1, ANAPC16, STOM, MAP3K10, BMPR2, TGFBR3, TRIP11, PDGFD, KAT2B, SLC6A16, SLC25A45, RAB11FIP1, MYOT, FBXL17, RAB28, IDH2, ATG7, SLC38A9, PHF20L1, UBE2K, CTDSPL2, SMARCE1, UBA52, WIPI1, NIPBL, ITGAX, APOL6, ABCA5, RASA2, ATP1A2, GOLPH3, CAAP1, RAB40C, FNBP4, ARHGEF18, SLC9A8, API5, AKAP10, FTH1, ZNF789, SETBP1, GOSR2, HELQ, DDX21, STARD9, ATF7IP2, ZHX2, VRK1, TSPAN2, HHAT, DIP2A, RTCA, ATP6V1E1, ATP2A2, PRIMPOL, HSPA4, FRY, R3HCC1L, MTAP, ZNF420, GPHN, ARPC5L, PSMD1, PSMC6, HERC2, RAD23B, KIAA0825, CMYA5, RNF44, RAP1B, SELENOT, CEP83, TPRG1, ESR2, KLHL28, IFT38, CYRIA, PRMT3, HMG20A, UQCC5, METTL8, UQCRC2, CAMSAP1, WDSUB1, ECHDC2, SF3B3, APBA2, PPCDC, CUL2, CHRM5, NUDT2, RBM17, SPAST, CTC1, RBPJ, SLC25A53, GTF2A1, MED15, HMGXB3, SERP1, POLR1A, OBSCN, WWOX, ZCCHC14, KTN1, BCL11B, RPP38, DYNC1LI2, FLOT2, SMCHD1, TSLIG3B, ARHGAP8, FRYL, ANGPT2, RAB7A, FGFR1OP2, ACTB, EIF3K, ARHGAP17, RMND1, FLNA, PECR, RNF19A, HIPK3, VMP1, GIT2, IP6K2, RPS4Y1, NAE1, ADA2, ANKRD36B, CXorf38, PRPF38A, ARRDC3, ZNF846, NUDCD3, DIS3L, WRN, CLK1, STIM1, MOB1B, ZFP36L1, PIKFYVE, SORL1, PABPN1, PRKCA, BBS1, PRKG1, ZNF490, YME1L1, FIP1L1, SEPTIN6, LMNA, ARB2A, PTMA, YIPF4, AP1G2, PMF1, AKAP13, CFDP1, RTN3, SMYD2, OPRM1, EIF4A1, PLIN2, ARPC1B, PTPN12, CD70, HNRNPD, RPL9, PPP1R7, ANKHD1, TRAF6, LEPROTL1, SLAMF1, GK5, RBBP4, MPC1, ATF6, TBC1D10C, CD53, SNRPA, PIK3CG, FAM228B, ATP11B, FBXO21, ATIC, ZMIZ1, RPGR, TAFA2, GLB1, DCAF7, SIK3, NT5C, TATDN2, ABCB7, AKAP6, MCUB, USP13, LTB4R, NKG7, KRABD5, MYO9B, TCEA1, PARN, VPS51, KDM3B, EZH1, PSEN1, DOK2, NUS1, RPL7L1, GMDS, NINJ2, MON2, BNC2, UNK, SZT2, RGS3, QRICH1, SCMH1, ABCA7, RHEB, ST3GAL5, NSUN6, ANKRD12, EPB41L4A, SPIRE1, FAM120B, YEATS2, METTL25, CARMIL1, PDE4DIP, RPL35, TSPAN5, FAM107B, SFPQ, UPP1, SAMHD1, CCDC69, FBXO22, CAMK4, COQ8B, TUBA1A, OXCT1, SH3D19, IKBKE, ZNF652, LPGAT1, NFIC, ORAI1, RETREG1, ZMIZ2, KAT6B, TMEM181, FAM76B, AGBL1, ARHGAP25, PIK3C2A, KLRD1, PPP2R5C, ACSL4, ADAM19, ARFGEF2, PANK3, ABI3, TRA2B, CDR2, UTY, SDHA, COG5, IDS, SREK1IP1, SYTL3, ARHGEF2, MPPE1, ZNF251, STX8, STX11, SUPT6H, RABL6, BUB3, CLOCK, CC2D1B, UHMK1, TMEM135, ABL1, PARP14, TES, NOTCH1, CASK, KLRC2, SMIM8, HLA-A, LMAN1, SLC4A7, STIMATE, KANSL1, ZNF101, CD44, CASS4, TOX4, SCP2, GPR132, CIZ1, ERP27, IQGAP1, LAPTM5, ANTXR2, CDC40, C1D, CASP8AP2, PLCB2, ITGB3BP, ATG14, CERS6, CMTR2, MICAL2, ARPC3, ESRRA, LBR, GALNT10, KLHL24, GNLY, MICAL3, DHX9, ARHGAP19, FOXO3, ARHGEF1, STRN, IMMP2L, RBSN, PBXIP1, MYH10, CEBPZOS, PLCB1, ITGA4, ZNF277, SLC9A9, ARHGAP26, ZNF148, SRP54, IVNS1ABP, RPS29, PTPRE, TMEM87A, COX7C, LMF1, PLCL1, HERC1, NAP1L1, GRAMD1A, MYBPC1, HABP4, RPRD1B, ZBED5, TNNT1, RIPK1, PSMD14, CEP43, NDUFV3, PEX13, NUMB, TRAF5, SNRNP70, AP4E1, BCL7C, TTC19, PREPL, ELMO2, FAM120A, SHISAL2A, INKA2, PPP2R1B, TRAPPC9, AVL9, HIRA, CIRBP, TMEM222, NCK1, DEF6, MACO1, VAPA, SMAP1, TCERG1, NAAA, LARP4, CACUL1, ANK3, STAT4, TNNC1, COX6A2, KMT2B, DOCK9, CHM, TASOR, RASAL3, PRKCB, BMS1, RPS3, STRN3, CHST12, MPP7, DRAM2, ATF7, CNOT2, SRGN, TRDN, DTD1, WSB1, CREBRF, CRTC1, AUTS2, DNAJC5, TTLL3, ELP1, ETFRF1, NDUFAF5, PLEKHG6, PTCD3, GSK3B, LPCAT4, ST8SIA6, CSGALNACT2, YARS2, PRKAA1, TFRC, CYTIP, CTSW, GPHRB, PATJ, EPB41L5, CNTRL, KGD4, UBE2F, RNF138, EDARADD, MAST2, DYNLT1, MMADHC, WDR41, DPP8, COPS2, SLC44A2, ICA1L, MIOS, ATE1, RSRP1, NCAM1, ZER1, CEP192, RASA1, HNRNPU, PCED1B, UBE2D1, RPL18A, IL2RB, VAV1, BOD1L1, PGS1, MAP3K12, C1orf50, LIMS1, TMPO, DOCK7, ZSCAN5A, XBP1, GPD2, POLR3C, POGK, MTF2, UBN1, TAB2, AK3, EPG5, GZMA, SMAD3, EEF1D, YTHDF2, PPP2R3C, URI1, GNPTAB, RPL15, RBBP6, RECK, AP3M1, ILRUN, RPL39, APPL2, C1orf52, PLAC8, STYXL1, SFMBT1, HTT, SRSF2, CREM, NDUFA11, SLC19A2, TRAP1, CYFIP2, PTPRJ, DGUOK, USP34, TNFAIP8, CMSS1, FGR, SEC63, ZNF33A, GNG2, ZNF592, HIVEP1, GOLGA1, MBOAT1, VRK3, MYOM2, MTG2, HEATR5B, ZNF708, GSPT1, GSAP, HIBCH, SKAP1, ATP5MG, MIA3, RPS7, RBM23, PDLIM3, SEC61A2, ADD3, HEXD, INTS10, AKIRIN1, TXNIP, ROCK2, IL2RG, PLEKHA5, IL18R1, IPCEF1, STXBP4, LTO1, HLA-F, IQCB1, USP9Y, NFATC1, KLRB1, CD4, RNF43, SGMS1, IL10RA, EXT1, GCC2, PI4KB, TXNDC16, EAPP, BRCC3, TRABD, PBX4, LRCH1, ZEB2, SMC5, ZNF318, CARF, RNF125, RASGRF2, ATF4, ACTR2, P4HA1, FCHO1, ATP8B4, RNF166, VPS29, PTRH2, KCTD7, RFX1, ZBTB40, TAF7, ASXL1, GCH1, B4GALT5, DYNC1I2, TRIM5, STX16, SVIL, CYRIB, AP5Z1, CASD1, CTCF, ZNF654, PRMT2, KIF1B, TBP, COX8A, SRRM2, NDUFAF2, EIF1, TMEM14B, DENND4A, C9orf85, CLK4, FTL, OSBPL9, GOT1, CD58, SERINC5, MT-CYB, TECPR2, PHF14, FEZ2, TNFRSF14, NNT, SLC30A7, ZEB1, CELF2, KHDC4, LENG8, LY9, EEF1A1, ST7L, ANAPC1, CRCP, KLHL5, IL4R, MTOR, PIGL, MAPK6, RIF1, RBBP7, CEP104, LYST, ZNF106, PRF1, TRNT1, KYAT3, STMN3, ZNF544, SNAP29, PDE4B, RAD9A, CDK6, ARHGAP5, PRSS23, FOXK1, TMEM248, SH3BP5, TMC6, ARID2, FAS, SPTAN1, PEX6, IL16, TNRC18, PMPCB, ABAT, CHST11, CUL9, TLN1, DDX3Y, HNRNPH1, DEPDC5, HDAC9, RLF, GTPBP8, HYCC1, TSTD3P, TNNI1, FHL1, TGOLN2, PPM1L, KPNA6, BABAM1, PKP4, LIMK2, FUT8, KDM5A, CD247, OSTM1, BCL2, NDUFAF6, YTHDF3, ANKUB1, SDCCAG8, PPP1R21, FAM120AOS, PPP2R3A, PSMD4, GNB5, UBASH3A, RPL23A, SKP1, MIPEP, FAM222B, SUSD1, PARP15, DDX19B, GGA1, ZNF398, SAFB2, IPMK, CNOT10, DPM1, TNIP3, SAMD3, KLF3, CRIM1, ILK, GYS1, TMF1, AGO3, HACE1, CAPN2, CDC42SE1, TENT2, PIAS1, MSI2, FAM217A, AUH, EPSTI1, CD63, NMRK1, ATG5, SACS, IL10RB, PRPF38B, VPS33B, ARL17B, MBNL2, PAFAH1B1, TRAPPC2, SERGEF, ACADVL, LRRC37A2, RAB9A, ELL, HAGH, RTTN, NCALD, DMAC2L, KLC1, ECE1, XPO1, NFATC2IP, ADK, PHF12, NBPF11, RIGI, OSTF1, CEP57, ECHDC1, SLC7A6, NUBPL, CS, KLRK1, MT-CO1, C11orf65, ATP1B1, SMARCAD1, CRBN, TAF15, NCOA1, DEAF1, ANKAR, SAMD4A, EFTUD2, RCOR1, TMEM33, EMP3, CARD19, TNFRSF1B, RPL27A, RALGPS1, CABIN1, KIFC3, FRS2, HNRNPLL, MORC2, STRADA, NHLRC2, ZNF675, UBB, NEXN, TPP2, TBXAS1, MBTPS2, MGMT, AP1S2, GALNS, DNAAF9, CMIP, GABBR1, RBM24, ACSL1, ZNF701, ECD, CD8A, NMRAL1, ATP8A1, PSMB1, ANO6, DICER1, TGFBR1, IGF2R, KCMF1, SERINC3, PRR12, SLC25A16, TOR1AIP2, BCLAF1, CAMK1D, CCPG1, PAK4, TRIOBP, MT-ATP6, POLG2, PRKX, SPECC1, CREB3L2, BATF, SF3B1, RPS15, PELI2, ZZEF1, PRKACB, RCBTB2, CSTF3, ASH1L, TMCO4, MBD4, SAMTOR, DISC1, MDH1, SOCS4, XRN1, EXOC1, WIPF1, YES1, AIG1, TMEM41B, MYL12A, GCNT1, SPG7, CYTH1, ZNF718, FBXW5, VAV3, PHF19, LPXN, RNF168, CATSPERB, SLC30A9, SEPTIN11, DDX55, RMDN3, RBMS3, TMEM131L, RNF7, CTNNA1, ATRN, MFSD6, SLC16A4, BICRAL, FCRL3, DCTN5, SETDB1, BACH2, RILPL1, VWA8, GATA3, ANAPC7, TAF1B, PRKCE, PDE4D, PAM, TGS1, YARS1, PDGFRB, MAF, PTPN2, TTN, TMSB4X, ZNF552, COLQ, FOXN2, ZSWIM6, DGKD, IFNGR1, ATG16L1, FBXO3, MED24, BCAS4, RNASEL, STX3, TOP3A, DIS3L2, LATS1, MAN1A1, SAMD8, CDK12, NUP58, RTN4, PIN4, XPC, SIRT5, KIF21B, SAR1B, MED28, SUN2, NDE1, ABCG1, SPEF2, DNMT3A, MAIP1, SDHB, CD99, CKAP5, PHF20, GOLGA8B, TP53BP1, TECPR1, MTMR10, PDIA3, FBXO46, TSC22D1, TPST2, SRSF7, ARL15, RASSF1, SCAMP3, ZBTB4, SUMF1, N4BP1, LCP1, PTAR1, YPEL3, LDLRAD4, GPATCH2, IARS2, UHRF2, EEPD1, PPTC7, OGA, EEA1, MAPK8, DCAF6, METTL23, TBK1, CYB5B, HECTD1, HDGFL3, CYREN, OSBPL5, NMUR1, ARID1A, TENT4B, AGBL5, KLHL8, SRSF5, RC3H2, ZNF609, SGCE, PGK1, ZFP91, CD48, GPBP1L1, CRYL1, CPEB4, ITPR3, SNX29, TAF1D, TARS3, LIN54, PPP5C, MMS19, MTIF3, LCOR, BTBD10, DAZAP1, ERMP1, NCOR2, MYL12B, PKD2L2, TM2D1, SLC35H1, YY1, RMDN1, SGCD, SLCO4C1, RPAP2, AGL, YAF2, FKBP5, SCLT1, LRSAM1, HK1, JUND, TPK1, TSPOAP1, IFNGR2, CARHSP1, ANO10, ABCB1, ARHGAP18, FYB1, DOK6, EXOC2, LCMT1, TCF12, MB, GPSM2, BTN3A1, NCAPG2, VASP, ANAPC10, ARPC2, ANXA2, CD164, CEP78, HNRNPC, PUM3, KPNA3, TBCE, RNF13, NPIPB5, INTS9, PDAP1, DROSHA, PPARA, RPL22, RASSF3, ATP6V1D, SCARB2, STXBP2, TPR, STX2, CD55, PIK3AP1, HDAC1, AXIN1, MAP2K6, AP1G1, SLC25A43, SPATS2L, COP1, RPS4X, ARID5A, ATP5F1C, PRPF40A, CRLF3, AEBP2, ACTN2, ASB5, FARS2, ITGA6, TRAT1, KLHL20, MTMR14, LSP1, PDE3B, RPL41, COG4, SFI1, KCTD13, CD200R1, DPH6, ZNF480, PLEKHM1, UQCR11, MYO9A, PEX14, B3GALT4, CCDC14, SESN1, ASAP1, TRIM38, G3BP2, ICE1, GALT, ANKRD13D, GABPB2, MCTP2, RNF213, EIF3L, NEB, NRBP1, KLRC3, EIF2AK2, CBR4, TXNDC12, TMEM63A, THRAP3, ITGAD, EMC10, RPL28, INTS6L, ADCY7, COG7, SRPK2, TMEM263, ARHGAP4, SEC31A, MYOM1, ACACA, CDK17, UBA2, UBE2G1, GLS, MPZL3, CDV3, DNM2, MYO1D, IL7R, ASCC3, NUP107, WDR75, ANKRD11, FAR1, IRF3, ABHD18, MED4, EHBP1L1, MYADM, TOP1, MYL2, STK35, TVP23C, ZNF430, ZFYVE28, LINGO2, MTDH, PCNT, GFM1, PNRC1, AP2A2, TC2N, ZNF506, SNAP23, SLC36A4, NME9, MAGT1, ZNF75D, SLC6A6, MAVS, SEC62, CSTPP1, NBPF12, NHLRC3, ZNF721, NIN, TAGAP, PHACTR4, TMEM164, SF3A3, NONO, GSN, FBXO34, TRIP12, C19orf25, POMT1, HAVCR2, MEX3C, KANSL1L, MBD5, RNF111, TMEM65, ORC4, NCK2, SP4, MED1, RPS6, SLC2A3, EEIG1, NRAP, ARHGDIB, LMBR1, FAM193B, TSPAN3, ATXN3, DLG1, SFXN1, TM9SF3, FRA10AC1, TMEM43, CLSTN1, HSPBAP1, INSIG2, CLASP2, CRYZL1, RFFL, EPB41, GFOD1, KDM6A, ST6GALNAC6, SPECC1L, PPM1D, DDI2, POLR1D, TBC1D31, REPS1, ZBTB44, MCPH1, ERO1A, TAFA1, PTGR3, STAT6, FILIP1L, DSTYK, RNFT1, SEPTIN9, COG2, APOL2, SCAPER, TXK, EMSY, DNAH1, NDUFS2, ANKDD1A, XPR1, PNISR, RAPGEF1, SMARCC2, CD38, FCGR3A, ATXN1, MAML2, ZNF710, POMZP3, CDS2, IPO7, PPP2R5E, RERE, BECN1, ATF6B, EIF3H, NCOA3, IFFO1, PPWD1, ZNF143, SEC24D, AGPS, TYW1B, UBXN2A, ZBTB16, DENND10, PISD, PML, ZNF500, XRN2, INPP4B, PPM1A, MRPL57, EWSR1, FXYD5, B4GALT1, STK17A, TASP1, SLC25A32, TADA2A, PTPRA, MBP, CDC14A, RNF144A, CTBP2, PIK3R4, PHACTR2, BRD4, TLK1, RFX3, GPR155, UBTF, CLYBL, EZR, UGCG, FAM169A, UBE3B, ZHX1, CPEB3, SYPL1, ESR1, PTGES3, COQ8A, ZNF197, KLRF1, RAB21, TRIM52, COX15, CNOT1, SIN3A, GP6, TEAD1, KLF13, SNX3, ZNF644, MYL1, ERBIN, IFNAR1, ADARB1, TTC17, USP25, SCAMP1, NUP98, ELF4, GPR18, PDSS1, GPI, CD3G, WASL, NEMP1, MTMR2, UST, TFDP2, LUZP1, SBNO2, NPLOC4, TRAPPC12, CSRP3, GBP1, PATL2, HNRNPA3, NCOA4, MGRN1, AGGF1, ACSL5, D2HGDH, CAND1, ELK3, HIPK2, BCR, POU2F2, GLO1, SNX24, ZCCHC17, AAMDC, SUPT3H, SLC16A7, H3-3A, CCR5, KRR1, NIBAN1, NACA, ANGEL2, ARIH1, REST, FIS1, HMGCS1, CCZ1, PARG, CD2, MT-ND4L, AKAP8, CHPT1, CPED1, SNTB1, TPM2, YWHAB, CEP135, ZNF107, SEC23A, WDR7, CUBN, DLD, PRTFDC1, KIF13A, TTBK2, TCAP, SIPA1L1, NUDT21, ZBTB1, TNIK, ATP13A3, GFM2, SIPA1L3, MACROH2A1, EDRF1, MT-ATP8, HMGN3, ETFB, MKRN2, ANXA1, SLN, SLC2A13, MEGF9, UBE2Z, RUNX1, LBH, AHCTF1, PUDP, TM7SF3, DDX18, CUL1, ZNF124, CLIP1, HPS3, IFT80, PPP4R3B, VPS4B, KMT2D, SLC35D4, GPBP1, SPOCK2, SLC24A1, RBM4B, ZMPSTE24, TENT4A, PSMG2, NRDE2, NAIP, PCYT1A, ATP6V1A, BZW1, SCFD1, CLEC2D, NBAS, MAML3, GCLC, GSDMB, ZNF655, EXOC4, DGKA, RAP2A, ARHGAP1, TOP2B, PDLIM5, TNPO3, UQCRB, MIA2, COPS6, DNAJC17, RAP1GAP2, VPS37A, CD36, ZNF76, LRIG2, LRRFIP2, ADGRG5, BIN1, WASHC4, ZRSR2, VIM, FOCAD, EXOC6, ANKRD13C, DNAJB14, ZNF439, IL15RA, CRY1, TRAPPC8, KATNBL1, HIKESHI, CSGALNACT1, SRPRA, DNHD1, ITM2B, RPL10A, NR3C2, ZDHHC14, UBE4B, NR1D2, VRK2, IKBIP, PLEK, BCOR, KCNAB2, PRR5, MT-ND6, RHD, EIF4G3, ATP2B4, RBFOX1, RAP1GDS1, KANSL3, SETD3, NSD3, TPM1, BHLHE40, IFT25, AVEN, SCML4, SH2D1B, TDRD3, CD72, GBP2, IGF1R, CFL1, SAXO6, BICD1, MORF4L1, OXR1

Column: res-133-791-s004.xlsx-PAD_Significant_Traj_Genes-significant_genes
Genes (1125): GSDME, EMP3, MYBPH, CFAP210, ZNF362, FGF6, ANXA1, SLC35D4, LNPK, ZNF784, TSPAN9, MT2A, LINC02798, SMTNL1, FER1L6, CLDN2, RNF144B, ATCAY, ERRFI1, WEE1, BCKDHB, BICC1, NLGN1, CD99L2, PDE1A, LGR4, LITAF, MAPK10, NCKAP5, CRMP1, KHDRBS2, TBL1Y, MYOD1, PDP1, FRAS1, MBOAT2, GLI2, ELMOD1, JUNB, AMPD1, QTMAN, HAAO, NIBAN2, C2CD2, SLC22A3, HCN1, TMEM178B, METTL4, HDAC9, GALNTL6, TMSB4X, ENAH, MYO1D, KLF13, ADAMTS20, ZNF521, DOCK11, CNIH3, UQCRB, RALGPS2, FAM13C, SH3RF2, FRMD6, MT-ND4L, RAPH1, SPRY1, BMP4, TRIM9, NPW, CMTM7, DDX60L, COL28A1, NOTCH3, RPLP1, FAU, PHYHIPL, PALM2AKAP2, ST8SIA2, PTPRG, PCSK6, PLEKHH2, MYL11, GAREM1, CDH17, PDK4, NRG1, RPL35, ME1, SEMA3C, MAP1LC3B, IQCJ-SCHIP1, RPL34, DNAJB2, PDE11A, LEPR, MXRA8, RHOJ, SLC4A7, RFTN1, SNRK, MYOF, HSPG2, KCP, DHRSX, CLIC5, TDRP, ZNF385D, STX2, NPNT, XIRP1, SOX5, SLC7A11, GLO1, AKT3, NR4A1, RIN3, DENND1B, MT-ND6, PLCL1, SAA2, ATRNL1, CEBPD, CALCR, SEPTIN10, GDNF, FOS, RASAL2, MYOZ3, COL4A1, COL1A2, E2F3, PSD3, GUCY1A2, ADAMTS17, TTLL5, CD36, MYH1, GSTP1, ZFP14, SESN1, MAN1A1, ALDH1A2, KCTD1, ELL2, SLC9A9, EDIL3, LTBP1, RET, LPL, RTKN, TMCC2, OPRM1, ERCC1, CREBL2, LYRM4, SLC16A6, ZNF483, NAV1, GAS2, MYL2, SAMD3, PXDN, RNF130, RAP1GAP2, ADAMTS15, COL5A1, DNAH11, SGCG, PLAU, ALCAM, PADI2, FRK, GPAT3, ELK3, PPP2R2B, ATP2B4, PRDM11, MDH1B, TRMT9B, EPB41L2, NMNAT3, FAM184A, ESRRG, BORCS7, RIPOR2, SLC25A33, RPS15, CUBN, NREP, ADAMTS1, PYGO1, KCND3, NFKBIZ, ZBTB32, HIF1A, SLC16A12, MAL, IGFBP5, RARB, TNNI3K, LMBRD1, CNTLN, LRRC8A, VSIG10, PAH, MEGF10, TBC1D2B, HLTF, DUT, RUNX1T1, SPOPL, ACACA, TENT5A, PDE3B, OLFML2B, ZNF704, MOB3B, ADCY7, SLC8A3, DLG2, SNAPC3, SLC36A2, DOCK9, CLCN5, ITGB1BP1, ZNF385C, MYO1B, LRIG1, NEDD4, VAV2, NT5DC1, RPS21, WDFY2, ACVR1C, UBTD1, PXDNL, PLB1, DYNC1I1, HTR4, CALD1, APH1B, RFTN2, SLC19A1, RPL26, MTBP, FMR1, EDA2R, NEURL1B, SUSD4, LRRC28, ADIRF, HIP1, B4GALT1, GASK1B, NDUFB9, MSH4, MICAL2, PLXDC1, SMAD3, CLIC6, DIPK1A, MT-ND2, FGF7, PAPSS1, AREG, TRPM3, MAGI2, ABCA8, VIPR2, TRIM5, RNF157, CDRT4, IFT122, MT-CO1, PLCH1, CERS3, COL4A6, TGFBR3, NEK10, ATP2A1, NKAIN2, PRRX1, TMEM196, POLA2, FADS2, SYTL3, TSPAN8, PIK3R1, NTM, LOXL4, GALNT18, IGFN1, DCN, ETS2, ABLIM1, COXFA4, KCNN2, SH3BGR, ATP1B1, SLC6A13, FAM110B, OFD1, AZIN2, SLC2A13, ARL15, JUN, TRPV3, CLMN, ECE1, LGR6, FADS1, DNM3, WWOX, PLCD1, CA3, PRKCE, AR, MYL1, SWAP70, HSD17B11, GRIK4, GULP1, PLSCR4, KCND2, SLC25A46, REDIC1, TRPC1, CRPPA, FRY, CCDC146, CLSTN2, CUX2, STRIT1, ELN, FN1, MCF2L2, DOCK1, HEG1, PDE7B, DLC1, TNR, MT-CO3, LHFPL6, TSPAN18, PLEKHA6, SUMF1, PTPRD, LMCD1, PITPNC1, HS3ST5, PDGFA, NOS1, SERPINA5, CFAP44, KCNJ16, IFI16, GLRA1, DEPP1, CADPS2, NLGN4X, LRRC17, ATP2A2, JADE2, ST8SIA1, NAPG, SNX7, FAM227B, TLL1, MT1X, FKBP5, MAP2K6, PKNOX2, PACRGL, LDLRAD4, PSMG2, DOCK8, ARRDC2, TLN2, PRKCA, KIRREL1, CNN3, ANGPTL4, CASP8AP2, GRAMD2B, CACHD1, TANC2, APOC1, EMCN, COX7C, CERKL, CDH4, NXN, ANGPT2, ASAP2, MLLT3, ALPK2, ANKRD44, ADAMTS5, LIMK1, PRKG1, COL6A2, PSD2, KLRD1, RELN, TTF1, SEC14L5, ZC2HC1A, FHL2, RREB1, MYLK2, DTWD2, PEX5L, TTC8, CEBPB, TIMP3, SPARCL1, SMIM3, MAOB, SRGAP2C, COL4A5, PPFIBP1, MYADML2, PALLD, WNK3, TSPAN7, CBLB, SLC24A2, COL21A1, SRPX2, CACNA2D3, GBP2, TFDP2, HBEGF, LMNA, SLC24A3, PCDH7, SLC27A6, NAV2, ZNF737, CFD, UBE3D, FMNL2, SPEF2, PPP1R27, TBC1D8, PAX3, FBLN7, GPM6B, COPG2, NCOA7, MYOZ2, KIAA0408, FGD4, B3GNT5, MT-CYB, GAB1, MN1, DEPDC5, PARD6G, SAA4, SIDT2, TENM2, NRXN3, ADGRV1, MYH7, MYL3, EYA1, CTNND2, DNAJB1, IL6R, JAM3, KCNMA1, CADM1, OTOGL, ANKRD1, DOK6, GLUL, TLE1, C10orf90, GGT7, CD38, VIT, PRR16, KAZN, ANTXR1, RPL37A, ABCG2, GABRB2, GNG2, ARHGAP20, PNMT, DENND2A, SESN3, RELL1, PPP1R14C, IKBIP, C4orf54, RPL27, BBS9, OXNAD1, HS3ST3A1, EVA1C, DDAH1, CEP128, RALYL, CLVS1, CDIN1, LTBP4, SIPA1L2, ITGA6, TOM1L1, DYTN, ARRB1, SOX7, TENM4, ANKRD37, HES4, MT-CO2, ILDR2, EGR1, OLFM1, PRPF40B, SLC44A5, FGF13, ROBO1, PEBP4, EFNA5, MATN2, COL10A1, CREB5, SPATA13, ACSM5, PAMR1, DOCK7, GDE1, STXBP4, DLK1, ATP1B4, DDR2, GREM2, DHRS12, ITIH4, NRAP, IER2, TACR3, CEP112, KCTD8, A2M, COL3A1, RXRG, ADAMTS2, PANX1, BCL7A, KCNS3, ZFP82, CCDC39, PFKFB3, SPRED1, LPAR1, TFPI, DYNC2H1, MUSK, SMAD9, TGFBI, SYT2, BCL2, SH3PXD2A, SLC25A24, IL18, RPS27A, CNRIP1, CPM, STEAP1B, CHN1, LPIN2, RND3, BEND6, MAML2, HSPB8, TMTC1, OPHN1, CNKSR3, DDIT4L, MTSS1, KLHL13, HPSE2, ATP1B3, GOLM2, HIPK3, SH3RF3, ELAVL2, ITIH6, ZNF536, SLC6A1, MDFIC, ABI3BP, ASAP3, PPP1R9A, SLC26A2, TMEM108, MYH3, DOCK3, RUSC2, FGD6, CYBRD1, ZBTB16, LRRN1, DISC1, MT-ND5, ARID5B, LNX1, TERF2IP, SLIT2, VGLL3, SLC25A25, TMEM200A, STK32A, FGF14, NALCN, MAST4, PACS1, ATP6V1F, GAS7, DENND2B, DAAM1, STUM, MYH2, GPR173, LRRC38, FBXO32, HMCN1, CCN1, ACTC1, PLEKHA5, CTPS2, CCND3, SH3RF1, NPAS2, CPQ, COL4A2, EEPD1, TCAP, ZSWIM6, ERBB4, TKT, CERCAM, ZNF304, MFSD6, ASB5, XKR6, MACROD2, ESR1, FAM184B, ATF3, CABLES1, CCDC85A, EPHB1, PIK3R3, USP13, PLPPR5, HBB, GARNL3, PDE10A, NFATC1, ZBTB7C, TRHDE, SS18, TMEM52, MAML3, ADAM23, GRK3, KANK1, DAPK2, PTGFR, FZD6, NPAS3, NR6A1, TMEM14B, ZCCHC24, PTP4A3, MYO3B, ASTN2, SASH1, CHGB, PDZD2, SCAMP1, ANKRD36C, ANTXR2, XRCC4, CYYR1, TMEM164, XYLT1, VIM, STS, SORBS1, SYTL4, BCL7C, RUNX1, DNAH12, FBXW8, MAGI1, SNAPC1, AKNAD1, GALNT7, SPON2, PRAG1, BCAR3, GAB2, TRABD2B, TAS1R1, TMX4, TESK2, ITGA10, APBA1, FRMD3, RFC1, PRKD1, CAPN12, ENOX1, KCNIP4, PBX3, CUEDC1, PHYHD1, EFHC1, SHOC1, RHD, CCDC3, USP9Y, DAPK1, MYOM2, N4BP2L1, MAPRE2, ZFP64, ZMYND8, TACR1, PAX7, COL5A2, SMOC1, MB, PLAGL1, PCDH9, STAMBPL1, PKD2, REPS2, MT-ND3, BOC, SPATA6, RCAN2, XDH, BCL2L1, COL19A1, DISP1, KLHL29, TMEM232, ACHE, SH3PXD2B, PINLYP, SPG21, CPO, C11orf65, CDK8, FMN1, DHDDS, PLCB1, NOVA1, NAA11, ZNF727, CSRP3, STYXL1, AGBL3, GALNT17, WDHD1, VPS37B, HLA-E, SEPTIN9, MRC2, SRRM4, COL15A1, LURAP1L, SSUH2, MYLK3, SPATS2L, ELMO1, NCAM1, ANXA2, MSRA, NAV3, PGR, RMDN2, CAV3, AXL, RAB11FIP1, RPS4X, SPTBN1, SLC6A12, EBF3, TENM3, NDUFB10, CROCC, BBOX1, PCLO, SEMA4B, GNA14, NWD1, MYOM3, ANO5, KCNMB4, TNFRSF19, EPB41L3, STARD9, FOXO3, PTPRE, LIFR, ANGPT1, ZFP37, PZP, XIRP2, SFT2D2, HSPB1, ENSA, RASSF4, PIGC, ZEB2, ALDH1A1, BNC2, RFC3, RETREG1, PHLPP1, STOM, ST6GAL1, MT-ATP6, BMPR1B, TPRG1, SFMBT2, IRAK1BP1, SAA1, LASP1, ABTB2, KREMEN1, RPS23, FRMD4A, ABR, MYL6B, PTPRJ, ADCY1, FASN, ITGB5, PIK3C2B, CFAP61, SGK1, BTG3, ATP8B1, PAPPA, APOE, SH3BGRL, RNF144A, MME, TPM4, KIAA0825, ADD3, LAMA2, STK39, VTA1, CDK6, CRISPLD2, ARMC10, ADGRG2, IL12RB2, HEYL, OPN5, MYH9, CDC14B, SLC22A4, CLEC2D, PPDPFL, SRGAP3, DPP6, RBM20, P4HA2, GPC6, HOMER1, FOSB, MRPL41, CPED1, MDM2, CHEK2, KEL, TPM3, KCTD9, SPATA7, TSC22D4, MAPK4, NTN4, SPIDR, ROR1, PRSS38, WWTR1, CFAP70, ITGA9, DOCK5, BCAT1, TACC1, FLRT2, SPRED2, COL24A1, ATXN7L1, GRIK2, HMCN2, NIBAN1, SLC19A2, CPNE8, ADAM12, HHATL, ANK3, NRG2, DCLK1, SFI1, PPARD, PLXDC2, PDE4B, TCP11L2, MT-ND1, LGALS3, TRMT61B, WIPF3, TNNI1, PTP4A1, LGR5, EDA, THADA, WIPF1, SYTL2, GLIPR2, CXCL12, TSC22D1, TMEFF2, LRRK2, EEF1A1, PLEKHF1, OARD1, RNF150, CBR1, TRIT1, RTL1, ANO10, LRRC3B, CYRIA, RPL39, ADGRL2, STK33, RPS7, ERO1B, TGFB2, RPS18, COX8A, GRIA4, AUTS2, EYA2, ITGA4, ARHGAP42, PMP22, NLGN4Y, SLC1A2, RPS29, OXTR, L3MBTL4, C10orf71, MRPL16, COX6A2, THSD7A, WNK2, ULK4, KLHL2, ATP5PF, PELI2, PDZRN3, RCN3, RETREG3, SGCE, OSBPL3, NLRP1, CCSER1, ARHGEF28, RCSD1, ZNF793, MTERF1, PRTFDC1, JUND, ITGA3, PLEKHH3, COL18A1, IPCEF1, PPARGC1A, SIK2, KCNJ3, PDK3, RAD51B, NIN, SAMTOR, SPIN3, IGF1, HNMT, APP, GADL1, INPP4B, ICA1L, PRKCH, RIGI, AZIN1, GPRC5C, KLF2, SYT14, TGFBR2, RPS13, SLC16A10, LRRC9, ASMTL, EVC2, SDC2, FBXO40, MAP3K7CL, PRDM1, AMMECR1, PRDM4, DNAH7, ABHD12, VCL, GALNT15, ARHGAP26, SLC25A21, DEPTOR, MYADM, RPL38, SEZ6L, TSHZ3, ARHGAP24, FBN1, FAM114A1, GXYLT2, ARHGAP28, FAM117A, PIP4K2A, PRKX, ADAMTS10, TRIM63, CRB1, BTNL8, CEP89, TET2, SYT17, NAALADL2, SLC47A2, CEP290, SLC25A43, PRICKLE2, HFM1, CCDC192, RTN4RL1, AGBL1, LRP1, GPSM2, EXT1, UNC13C, VWA5B1, ENPP1, KIAA1328, MYBPC2, CRYAB, NCALD, EPHA4, GREB1, SFRP4, ERFE, PTPN12, SLC7A2, ENO4, DKK2, SHTN1, IFT81, FGFR4, CPVL, COBLL1, IGDCC4, LRTM1, ZNF765, TRPA1, SCN5A, TFEB, MAN2A1, JARID2, TEX9, BTG1, DOCK10, CEP162, RPL18A, PAX8, VAV3, ITGBL1, COL25A1, CDKN1A, IQSEC1, FBXL7, THSD4, MTCL2, BCO2, CLIP2, NKAIN3, GSG1L, ZNF385B, TPGS2, KATNAL1, SAMHD1, RPS24, FYN, MLF1, NUBPL, TNNC1, CLMP, KCNB1, CTDSPL, ZFP36, LEP, CHRDL2, TNNT1, MT-ND4

Column: res-133-791-s004.xlsx-non-PAD_Significant_Traj_Genes-significant_genes
Genes (348): RCSD1, FGF13, NXN, PLCH1, GLI2, NRAP, NMRK2, ARHGAP42, COBLL1, LMCD1, CCDC146, MYBPC2, RBM20, TRPC1, CPED1, XYLT1, RFTN2, PPDPFL, LRTM1, PTGFR, CERKL, SLC9A9, DYNC1I1, COBL, EEPD1, GRIP2, NAV1, NRXN3, AGL, RCAN2, CALCR, UNC13B, CLMP, JPH1, TNNC1, FLRT2, HMCN1, MYH7, ABLIM2, CHRDL2, COL28A1, TPRG1, PFKFB1, PCLO, FRMD4A, HS6ST2, TRIM7, DEPTOR, DOK5, CATSPERB, MYH3, ENPEP, DPF3, COL19A1, EGF, PDE4D, MYOM2, ATRNL1, OSBPL6, SLC36A2, MAGI1, PGM5, LRRC39, KCNN2, RETREG1, PHKA1, HCN1, CNKSR3, MLLT3, KCNMA1, ZNF208, TMEM38A, DENND2C, PCNT, PEBP4, GAPDH, SLC16A10, MYOF, CREB5, SNTB1, FBN1, CHN1, PRKG1, RNF180, FBXL7, PPP1R27, FST, DCLK1, RAD51B, MYLK, MT-CYB, SLC38A4, PALLD, SYNPO2, MYH2, AKNAD1, COL4A4, DGKB, CD38, TNNC2, RNLS, GAS7, RUNX1, GAB2, SLC22A3, ABHD3, FRY, HACD1, TFPI, TENM4, GNA14, DDX60L, NIBAN1, TLN2, PRKCA, ARHGAP24, ZNF385D, HOMER1, MYOM3, ZNF385B, FRMD3, ZDHHC14, TRHDE, COL24A1, FHIP1A, GHR, FIGN, ANKRD1, PEX5L, PLCD4, MYOT, NTN4, MAOB, KREMEN1, SFI1, ABI3BP, PPM1H, ARHGAP28, VAV3, SPTBN1, STRBP, CCDC39, ARPP21, TENT5A, LDLRAD4, CD36, CACNA2D3, GRIK4, CEP112, COL25A1, ZNF536, FREM2, PPP2R2B, SCT, ADAMTS19, COL4A2, SMTNL1, ADAMTS5, FAM110B, SLC8A3, MCAM, SLC1A3, MYOZ2, ST8SIA1, SEMA3C, PTPRQ, TPM3, MT-ND3, LNPK, CLIC5, SOX6, ITGB5, RRAD, IGFBP5, GXYLT2, LRRK2, ERBB4, PLAGL1, SAMD3, HSPB8, SLC7A2, AKAP7, LEPR, TANC2, PDE7B, OTOGL, ME1, CASQ2, OLFML2B, SYTL3, PSD3, BICC1, SPARCL1, RALYL, MYO10, THSD7A, MAP2K6, XIRP2, SLC35F1, DLC1, ADPRHL1, MT-ND2, TNNT1, RIN3, ANTXR1, COL15A1, ALDH1A1, ITIH6, ART3, EXT1, EPB41L2, KAZN, MYH1, MAN2A1, TSHZ3, IGSF11, KLF13, GADL1, PTPRG, ANK3, HAS2, DDAH1, MAST4, FBXO40, FN1, DENND2A, ASB15, ATP1B1, SYT17, ASTN2, SH3RF2, TP63, ITGBL1, RPLP1, AGBL1, CBLB, ADAMTS9, TNNT3, MLF1, BIN1, LIMCH1, NR6A1, SASH1, AUTS2, GREB1L, LPCAT2, CPNE8, PIP5K1B, SPATS2L, GALNTL6, SLC24A3, PAMR1, TGFBR3, ADAMTS10, COL5A2, ANK2, MYLK2, SORBS1, MYL1, LRRTM3, DOCK8, MT-ND1, EYA1, ITGA4, NOS1, INPP4B, PNPLA3, PXDN, COL12A1, NAV3, KLHL13, ADGRV1, ARHGAP6, ABCA8, NCALD, MACROD2, PRR16, DENND2B, ACTA1, IL12RB2, FRK, NPAS3, TSC22D1, ADAMTSL3, ALPK2, AGBL3, NPHP1, ABCA10, ANGPT1, ENOX1, RIPOR2, PDE10A, CDH4, CDK6, RMDN2, RNF144B, XKR6, EBF3, HS3ST5, BCL2, LIMA1, PTPRE, KCNQ5, MN1, RTN4RL1, IGFN1, HMCN2, COL5A1, PXDNL, NAV2, PAX7, PDE11A, ESR1, TGFB2, EPB41, MDFIC, WIPF3, TMEFF2, ECE1, SGCE, TSPAN7, HDAC9, DDR2, ATP2B4, FMNL2, DIPK1A, GALNT18, TMEM52, CMSS1, SLCO5A1, PLXDC2, FBXO32, CPQ, GPC6, ADGRL2, TMEM178B, ATP2A1, IL32, AMPD1, NEDD4, HBB, PLB1, UNC13C, WDFY2, CFAP61, LURAP1L, MYO1E, PADI2
